Paper: PMC10124575 (part 2 of 2)
Gene lists read by software from the paper's tables and supplementary files (Rummagene). Names were converted to human gene symbols, whatever the organism studied; row order is not kept.

Column: crc-22-0364-s16.xlsx-Supplementary_Data_S1-Unnamed_33
Genes (656): ABHD12B, ACBD6, ACP3, ACSM4, ACTN2, ADAM29, ADAMTS12, ADCY8, ADGRL3, AFAP1L2, AGAP1, AGMO, AKT3, ALCAM, ALDH2, ALDH7A1, ALK, ALPK2, ALPP, AMN, ANK2, ANKFN1, ANKS1B, ANP32A, ANXA1, ANXA10, AOPEP, AQP12B, AR, ARHGAP26, ARHGAP8, ARHGEF10, ARIH1, ARMH1, ASCC3, ASCL2, ASGR1, ASS1, ATAD2B, ATF6B, ATF7IP2, ATP11A, ATP13A5, ATP1B1, ATP2B4, ATP6V0B, ATP8A2, ATP8B2, ATP9B, ATRNL1, ATXN10, B3GALNT2, B4GALNT4, B4GALT6, BAD, BBS9, BBX, BET1, BHLHE40, BMF, BNIP1, BOC, BRAP, BRINP1, BRINP2, BRINP3, BTNL8, BUB1B, C10orf143, C1orf50, C2CD3, CA6, CACNA1H, CACNB4, CALCRL, CALN1, CAND1, CAPN14, CARD18, CARF, CAV1, CBX5, CCDC179, CCDC24, CCDC30, CCDC33, CCDC66, CCL15, CCNQ, CD34, CD55, CDH10, CDH19, CDH4, CDK14, CDKN2A, CDKN2B, CELF2, CES5A, CFAP144, CFAP418, CGGBP1, CGREF1, CHD5, CHRM3, CHRNA6, CIITA, CIMAP1A, CISH, CIT, CLCC1, CLGN, CLIC5, CLN6, CLYBL, CNBD1, CNGB3, CNTN3, CNTN4, CNTNAP2, CNTNAP5, COL11A1, COL5A2, COL6A3, COMMD7, COP1, COPS8, CORO2A, COX7B2, CPEB4, CPLANE2, CPNE9, CPO, CRB1, CREBRF, CREM, CSE1L, CSMD1, CSNK1G1, CSRP3, CSTPP1, CTNNA2, CTNNB1, CUBN, CUL4A, CWF19L2, CYLC2, CYP7B1, CYTH4, DACH2, DCAF13, DCDC2C, DCLK2, DENND1A, DEPTOR, DES, DESI2, DIS3L2, DLG2, DMD, DMRTA1, DNAH10, DNAH8, DNAJB11, DNER, DOCK10, DOCK2, DOCK3, DOK2, DPH2, DPP4, DRC8, DSEL, DSG2, DSTYK, DYRK2, EDN2, ELL2, ELMO1, ELOVL1, EML4, EPHA6, EPHA7, ERBB4, ERCC6L2, ERI3, ERICH1, ESM1, ESPNL, ETV1, EVI5, EYA3, EYA4, F7, FAM114A2, FAM135B, FAM47A, FBLN1, FBN3, FBRSL1, FBXL16, FBXL17, FBXO10, FBXO33, FGD2, FGF6, FHOD3, FIGN, FKBP1C, FKBP3, FLRT2, FLT3, FMNL2, FNDC3A, FNIP1, FOXJ3, FOXO6, FPR3, FRAS1, FRMPD1, FSCB, GABBR2, GABRB3, GABRG3, GALNT14, GALNT8, GALNT9, GASK1B, GDAP2, GEMIN5, GIN1, GLRB, GNG7, GNPDA2, GP1BB, GPR158, GPR15LG, GPR160, GPR174, GPR20, GPR35, GRIA1, GRIP1, GRIPAP1, GRM8, GRPR, GSK3B, GTF2H3, GTPBP4, GUCY2F, H1-8, HBE1, HBG2, HDAC4, HDAC9, HECW2, HENMT1, HERPUD2, HEYL, HIKESHI, HIVEP3, HNMT, HOOK3, HPCAL4, HPSE2, HSF2, HSPA4, HSPB6, HTATIP2, IFT54, IGFBP6, IKZF2, IKZF3, IL1RAPL1, IL1RAPL2, IL6R, IL7, IMMP2L, IMPG1, INCENP, INHBA, INSRR, INTS10, IQCF6, IRX4, ISLR, ITGA6, ITM2A, ITPK1, ITPKC, ITPR1, JAG1, JPH2, KALRN, KCNB2, KCND3, KCNH1, KCNH7, KCNIP3, KCNIP4, KCNT2, KDM4A, KDM6A, KIAA0232, KIF1A, KIF26A, KIT, KLHDC7A, KLHL24, KNDC1, KPNA1, KRT74, L3MBTL4, LAMA2, LANCL1, LARS1, LBP, LEMD2, LILRA2, LINGO1, LMNA, LMX1A, LPCAT2, LRBA, LRFN5, LRMDA, LRP12, LRP1B, LRRC27, LRRC34, LRRC49, LRRC4C, LRRTM4, LYRM9, MAB21L4, MACROD2, MAD1L1, MAGI1, MAJIN, MAMLD1, MAP2K4, MAPKAPK3, MAPRE2, MARCHF4, MARCKSL1, MAST4, MBD5, MBOAT7, MCAT, MCHR2, MDGA2, MED23, MELTF, MGMT, MID2, MINAR1, MKI67, MLLT3, MOSMO, MPHOSPH9, MREG, MRM1, MROH7, MRTFA, MSN, MSX2, MT3, MTMR14, MTMR2, MYDGF, MYO9A, MYT1L, NALF1, NBEAL1, NCAPG2, NCK2, NCOA1, NCOA3, NDRG3, NDST3, NEXMIF, NFATC1, NHSL2, NMBR, NME7, NME8, NMNAT3, NOS1AP, NR4A2, NR6A1, NRG2, NRK, NRP1, NRXN2, NT5C1B-RDH14, NTM, NWD1, OAT, OPHN1, OR1D2, OR5B12, OR8S1, OSER1, OSTM1, OTUD1, PACRG, PAK2, PAPPA2, PARD3B, PARP6, PARVB, PAX3, PAX5, PCDH9, PDE2A, PDE4D, PDLIM3, PER2, PHF2, PID1, PIK3C2G, PIK3C3, PIK3CB, PITPNB, PKD1L1, PKM, PKNOX1, PLA2G5, PLAGL2, PLCL1, PLD5, PLPP3, PLTP, PLXNA2, PNPLA4, POFUT3, POU6F2, PPP1R12A, PPP2R5A, PPP2R5C, PPP3CA, PPP3CB, PREX1, PRKCH, PRKDC, PRKG1, PRKN, PRR12, PRR14L, PRR5-ARHGAP8, PRRC1, PSMA5, PTCH1, PTDSS2, PTGS2, PTPDC1, PTPRT, PXDNL, R3HDM2, RABGAP1L, RAD17, RALYL, RAP1A, RASA3, RASEF, RB1, RBFOX1, RBL1, RBM27, RBM44, RBMS1, RELCH, RERE, RGL1, RGL2, RGMA, RHPN1, RND3, RNF150, RNF20, RNF215, RNF217, RNF220, RNF38, RNGTT, ROS1, RPL22, RPRD1B, RPTOR, RRAGC, RSRC1, RYBP, RYR2, SACK1C, SAFB, SAMD3, SAMD4A, SASH1, SBK1, SBSN, SCAPER, SCCPDH, SCFD2, SCMH1, SDE2, SEC16B, SEC61B, SEC63, SENP5, SET, SH3BGRL, SHANK1, SHROOM2, SHROOM3, SIPA1L2, SKIL, SLC12A7, SLC15A3, SLC17A6, SLC17A8, SLC25A12, SLC25A48, SLC4A10, SLC5A8, SLC66A2, SLCO3A1, SLIT2, SLITRK4, SLPI, SMAD2, SMAP2, SMARCA4, SMARCAL1, SMOC2, SMUG1, SMYD3, SNX29, SNX30, SNX9, SORCS2, SORT1, SOWAHB, SOX11, SPAG16, SPON1, SPP2, SPRED2, SPRY1, SREBF2, SSBP2, SST, ST3GAL3, ST6GAL1, ST6GALNAC3, ST7L, STAM2, STARD13, STAT5A, STIL, STK4, STMN4, STYXL1, SUCNR1, SULF2, SVBP, SWAP70, SYT1, TAFA1, TAFA5, TAS2R39, TBC1D22A, TBC1D3B, TBC1D5, TBCE, TBX15, TCF7L1, TENM2, TESMIN, THBS2, THSD4, THSD7A, TIAM2, TLR1, TM9SF4, TMC3, TMEFF2, TMEM18, TMEM182, TMEM221, TMEM267, TMEM38B, TMOD1, TOP3B, TP53, TP53AIP1, TPM3, TPO, TRIB2, TRIM21, TRIM24, TRPC3, TRPC4, TRPM8, TSEN34, TSHZ3, TSPO, TTC14, TTC28, TTLL5, UBAP1, UBE2I, UCK2, ULK1, UNC79, USP14, USP40, UTP3, UTRN, VEZF1, VGLL3, VIPR2, VPS41, VPS53, VRK2, VSTM5, WDR4, WDR47, WDSUB1, WNK3, WWOX, XPA, XPNPEP2, XYLB, ZBTB38, ZFAND6, ZFP3, ZFP69B, ZMPSTE24, ZMYM2, ZMYND8, ZNF146, ZNF217, ZNF296, ZNF407, ZNF418, ZNF518A, ZNF565, ZNF618, ZNF638, ZNF652, ZNF664, ZNF670, ZNF691, ZNF697, ZNF844, ZNRF3

Column: crc-22-0364-s16.xlsx-Supplementary_Data_S1-Unnamed_36
Genes (657): ABHD12B, ACBD6, ACP3, ACSM4, ACTN2, ADAM29, ADAMTS12, ADCY8, ADGRL3, AFAP1L2, AGAP1, AGMO, AKT3, ALCAM, ALDH2, ALDH7A1, ALK, ALPK2, ALPP, AMN, ANK2, ANKFN1, ANKS1B, ANP32A, ANXA1, ANXA10, AOPEP, AQP12B, AR, ARHGAP26, ARHGAP8, ARHGEF10, ARIH1, ARMH1, ASCC3, ASCL2, ASGR1, ASS1, ATAD2B, ATF6B, ATF7IP2, ATP11A, ATP13A5, ATP1B1, ATP2B4, ATP6V0B, ATP8A2, ATP8B2, ATP9B, ATRNL1, ATXN10, AZIN2, B3GALNT2, B4GALNT4, B4GALT6, BAD, BBS9, BBX, BET1, BHLHE40, BMF, BNIP1, BOC, BRAP, BRINP1, BRINP2, BRINP3, BTNL8, BUB1B, C10orf143, C1orf50, C2CD3, CA6, CACNA1H, CACNB4, CALCRL, CALN1, CAND1, CAPN14, CARD18, CARF, CAV1, CBX5, CCDC179, CCDC24, CCDC30, CCDC33, CCDC66, CCL15, CCNQ, CD34, CD55, CDH10, CDH19, CDH4, CDK14, CDKN2A, CDKN2B, CELF2, CES5A, CFAP144, CFAP418, CGGBP1, CGREF1, CHD5, CHRM3, CHRNA6, CIITA, CIMAP1A, CISH, CIT, CLCC1, CLGN, CLIC5, CLN6, CLYBL, CNBD1, CNGB3, CNTN3, CNTN4, CNTNAP2, CNTNAP5, COL11A1, COL5A2, COL6A3, COMMD7, COP1, COPS8, CORO2A, COX7B2, CPEB4, CPLANE2, CPNE9, CPO, CRB1, CREBRF, CREM, CSE1L, CSMD1, CSNK1G1, CSRP3, CSTPP1, CTNNA2, CTNNB1, CUBN, CUL4A, CWF19L2, CYLC2, CYP7B1, CYTH4, DACH2, DCAF13, DCDC2C, DCLK2, DENND1A, DEPTOR, DES, DESI2, DIS3L2, DLG2, DMD, DMRTA1, DNAH10, DNAH8, DNAJB11, DNER, DOCK10, DOCK2, DOCK3, DOK2, DPH2, DPP4, DRC8, DSEL, DSG2, DSTYK, DYRK2, EDN2, ELL2, ELMO1, ELOVL1, EML4, EPHA6, EPHA7, ERBB4, ERCC6L2, ERI3, ERICH1, ESM1, ESPNL, ETV1, EVI5, EYA3, EYA4, F7, FAM114A2, FAM135B, FAM47A, FBLN1, FBN3, FBRSL1, FBXL16, FBXL17, FBXO10, FBXO33, FGD2, FGF6, FHOD3, FIGN, FKBP1C, FKBP3, FLRT2, FLT3, FMNL2, FNDC3A, FNIP1, FOXJ3, FOXO6, FPR3, FRAS1, FRMPD1, FSCB, GABBR2, GABRB3, GABRG3, GALNT14, GALNT8, GALNT9, GASK1B, GDAP2, GEMIN5, GIN1, GLRB, GNG7, GNPDA2, GP1BB, GPR158, GPR15LG, GPR160, GPR174, GPR20, GPR35, GRIA1, GRIP1, GRIPAP1, GRM8, GRPR, GSK3B, GTF2H3, GTPBP4, GUCY2F, H1-8, HBE1, HBG2, HDAC4, HDAC9, HECW2, HENMT1, HERPUD2, HEYL, HIKESHI, HIVEP3, HNMT, HOOK3, HPCAL4, HPSE2, HSF2, HSPA4, HSPB6, HTATIP2, IFT54, IGFBP6, IKZF2, IKZF3, IL1RAPL1, IL1RAPL2, IL6R, IL7, IMMP2L, IMPG1, INCENP, INHBA, INSRR, INTS10, IQCF6, IRX4, ISLR, ITGA6, ITM2A, ITPK1, ITPKC, ITPR1, JAG1, JPH2, KALRN, KCNB2, KCND3, KCNH1, KCNH7, KCNIP3, KCNIP4, KCNT2, KDM4A, KDM6A, KIAA0232, KIF1A, KIF26A, KIT, KLHDC7A, KLHL24, KNDC1, KPNA1, KRT74, L3MBTL4, LAMA2, LANCL1, LARS1, LBP, LEMD2, LILRA2, LINGO1, LMNA, LMX1A, LPCAT2, LRBA, LRFN5, LRMDA, LRP12, LRP1B, LRRC27, LRRC34, LRRC49, LRRC4C, LRRTM4, LYRM9, MAB21L4, MACROD2, MAD1L1, MAGI1, MAJIN, MAMLD1, MAP2K4, MAPKAPK3, MAPRE2, MARCHF4, MARCKSL1, MAST4, MBD5, MBOAT7, MCAT, MCHR2, MDGA2, MED23, MELTF, MGMT, MID2, MINAR1, MKI67, MLLT3, MOSMO, MPHOSPH9, MREG, MRM1, MROH7, MRTFA, MSN, MSX2, MT3, MTMR14, MTMR2, MYDGF, MYO9A, MYT1L, NALF1, NBEAL1, NCAPG2, NCK2, NCOA1, NCOA3, NDRG3, NDST3, NEXMIF, NFATC1, NHSL2, NMBR, NME7, NME8, NMNAT3, NOS1AP, NR4A2, NR6A1, NRG2, NRK, NRP1, NRXN2, NT5C1B-RDH14, NTM, NWD1, OAT, OPHN1, OR1D2, OR5B12, OR8S1, OSER1, OSTM1, OTUD1, PACRG, PAK2, PAPPA2, PARD3B, PARP6, PARVB, PAX3, PAX5, PCDH9, PDE2A, PDE4D, PDLIM3, PER2, PHF2, PID1, PIK3C2G, PIK3C3, PIK3CB, PITPNB, PKD1L1, PKM, PKNOX1, PLA2G5, PLAGL2, PLCL1, PLD5, PLPP3, PLTP, PLXNA2, PNPLA4, POFUT3, POU6F2, PPP1R12A, PPP2R5A, PPP2R5C, PPP3CA, PPP3CB, PREX1, PRKCH, PRKDC, PRKG1, PRKN, PRR12, PRR14L, PRR5-ARHGAP8, PRRC1, PSMA5, PTCH1, PTDSS2, PTGS2, PTPDC1, PTPRT, PXDNL, R3HDM2, RABGAP1L, RAD17, RALYL, RAP1A, RASA3, RASEF, RB1, RBFOX1, RBL1, RBM27, RBM44, RBMS1, RELCH, RERE, RGL1, RGL2, RGMA, RHPN1, RND3, RNF150, RNF20, RNF215, RNF217, RNF220, RNF38, RNGTT, ROS1, RPL22, RPRD1B, RPTOR, RRAGC, RSRC1, RYBP, RYR2, SACK1C, SAFB, SAMD3, SAMD4A, SASH1, SBK1, SBSN, SCAPER, SCCPDH, SCFD2, SCMH1, SDE2, SEC16B, SEC61B, SEC63, SENP5, SET, SH3BGRL, SHANK1, SHROOM2, SHROOM3, SIPA1L2, SKIL, SLC12A7, SLC15A3, SLC17A6, SLC17A8, SLC25A12, SLC25A48, SLC4A10, SLC5A8, SLC66A2, SLCO3A1, SLIT2, SLITRK4, SLPI, SMAD2, SMAP2, SMARCA4, SMARCAL1, SMOC2, SMUG1, SMYD3, SNX29, SNX30, SNX9, SORCS2, SORT1, SOWAHB, SOX11, SPAG16, SPON1, SPP2, SPRED2, SPRY1, SREBF2, SSBP2, SST, ST3GAL3, ST6GAL1, ST6GALNAC3, ST7L, STAM2, STARD13, STAT5A, STIL, STK4, STMN4, STYXL1, SUCNR1, SULF2, SVBP, SWAP70, SYT1, TAFA1, TAFA5, TAS2R39, TBC1D22A, TBC1D3B, TBC1D5, TBCE, TBX15, TCF7L1, TENM2, TESMIN, THBS2, THSD4, THSD7A, TIAM2, TLR1, TM9SF4, TMC3, TMEFF2, TMEM18, TMEM182, TMEM221, TMEM267, TMEM38B, TMOD1, TOP3B, TP53, TP53AIP1, TPM3, TPO, TRIB2, TRIM21, TRIM24, TRPC3, TRPC4, TRPM8, TSEN34, TSHZ3, TSPO, TTC14, TTC28, TTLL5, UBAP1, UBE2I, UCK2, ULK1, UNC79, USP14, USP40, UTP3, UTRN, VEZF1, VGLL3, VIPR2, VPS41, VPS53, VRK2, VSTM5, WDR4, WDR47, WDSUB1, WNK3, WWOX, XPA, XPNPEP2, XYLB, ZBTB38, ZFAND6, ZFP3, ZFP69B, ZMPSTE24, ZMYM2, ZMYND8, ZNF146, ZNF217, ZNF296, ZNF407, ZNF418, ZNF518A, ZNF565, ZNF618, ZNF638, ZNF652, ZNF664, ZNF670, ZNF691, ZNF697, ZNF844, ZNRF3

Column: crc-22-0364-s16.xlsx-Supplementary_Data_S1-Unnamed_39
Genes (647): ABHD12B, ACP3, ACSM4, ACTN2, ADAM29, ADAMTS12, ADCY8, ADGRL3, AFAP1L2, AGAP1, AGMO, AKT3, ALCAM, ALDH2, ALDH7A1, ALK, ALPK2, ALPP, AMN, ANK2, ANKFN1, ANKS1B, ANP32A, ANXA1, ANXA10, AOPEP, AQP12B, AR, ARHGAP26, ARHGAP8, ARHGEF10, ARIH1, ARMH1, ASCC3, ASCL2, ASGR1, ASS1, ATAD2B, ATF6B, ATF7IP2, ATP11A, ATP13A5, ATP1B1, ATP2B4, ATP6V0B, ATP8A2, ATP8B2, ATP9B, ATRNL1, ATXN10, AZIN2, B3GALNT2, B4GALNT4, B4GALT6, BAD, BBS9, BBX, BET1, BMF, BNIP1, BOC, BRAP, BRINP1, BRINP2, BRINP3, BTNL8, BUB1B, C10orf143, C1orf50, C2CD3, CA6, CACNA1H, CACNB4, CALCRL, CALN1, CAND1, CAPN14, CARD18, CARF, CAV1, CBX5, CCDC179, CCDC24, CCDC30, CCDC33, CCDC66, CD34, CD55, CDH10, CDH19, CDH4, CDK14, CDKN2A, CDKN2B, CELF2, CES5A, CFAP144, CFAP418, CGGBP1, CGREF1, CHD5, CHRM3, CHRNA6, CIITA, CIMAP1A, CISH, CIT, CLCC1, CLGN, CLIC5, CLN6, CLYBL, CNBD1, CNGB3, CNTN3, CNTN4, CNTNAP2, CNTNAP5, COL11A1, COL5A2, COL6A3, COMMD7, COP1, COPS8, CORO2A, COX7B2, CPEB4, CPLANE2, CPNE9, CPO, CRB1, CREBRF, CREM, CSE1L, CSMD1, CSNK1G1, CSRP3, CSTPP1, CTNNA2, CTNNB1, CUBN, CUL4A, CWF19L2, CYLC2, CYP7B1, CYTH4, DACH2, DCAF13, DCDC2C, DCLK2, DENND1A, DEPTOR, DES, DESI2, DIS3L2, DLG2, DMD, DMRTA1, DNAH10, DNAH8, DNAJB11, DNER, DOCK10, DOCK2, DOCK3, DOK2, DPH2, DPP4, DRC8, DSEL, DSG2, DSTYK, DYRK2, EDN2, ELL2, ELMO1, ELOVL1, EML4, EPHA6, EPHA7, ERBB4, ERCC6L2, ERI3, ERICH1, ESM1, ESPNL, ETV1, EVI5, EYA3, EYA4, F7, FAM114A2, FAM135B, FAM47A, FBLN1, FBN3, FBRSL1, FBXL16, FBXL17, FBXO10, FBXO33, FGD2, FGF6, FHOD3, FIGN, FKBP1C, FKBP3, FLRT2, FLT3, FMNL2, FNDC3A, FNIP1, FOXJ3, FOXO6, FPR3, FRAS1, FRMPD1, FSCB, GABBR2, GABRB3, GABRG3, GALNT14, GALNT8, GALNT9, GASK1B, GDAP2, GEMIN5, GIN1, GLRB, GNG7, GNPDA2, GP1BB, GPR158, GPR15LG, GPR160, GPR174, GPR20, GPR35, GRIA1, GRIP1, GRIPAP1, GRM8, GRPR, GSK3B, GTF2H3, GTPBP4, GUCY2F, H1-8, HBE1, HBG2, HDAC4, HDAC9, HECW2, HENMT1, HERPUD2, HEYL, HIKESHI, HIVEP3, HNMT, HOOK3, HPCAL4, HPSE2, HSF2, HSPA4, HSPB6, HTATIP2, IFT54, IGFBP6, IKZF2, IKZF3, IL1RAPL1, IL1RAPL2, IL6R, IL7, IMMP2L, IMPG1, INCENP, INHBA, INSRR, INTS10, IQCF6, IRX4, ISLR, ITGA6, ITM2A, ITPK1, ITPKC, ITPR1, JAG1, JPH2, KALRN, KCNB2, KCND3, KCNH1, KCNH7, KCNIP3, KCNIP4, KCNT2, KDM4A, KDM6A, KIAA0232, KIF1A, KIF26A, KIT, KLHDC7A, KLHL24, KNDC1, KPNA1, KRT74, L3MBTL4, LAMA2, LANCL1, LARS1, LBP, LEMD2, LILRA2, LINGO1, LMNA, LMX1A, LPCAT2, LRBA, LRFN5, LRMDA, LRP12, LRP1B, LRRC27, LRRC34, LRRC49, LRRC4C, LRRTM4, LYRM9, MAB21L4, MACROD2, MAD1L1, MAGI1, MAJIN, MAMLD1, MAP2K4, MAPKAPK3, MAPRE2, MARCHF4, MARCKSL1, MAST4, MBD5, MBOAT7, MCAT, MCHR2, MDGA2, MED23, MELTF, MGMT, MID2, MINAR1, MKI67, MLLT3, MOSMO, MPHOSPH9, MREG, MROH7, MRTFA, MSN, MSX2, MT3, MTMR14, MTMR2, MYDGF, MYO9A, MYT1L, NALF1, NBEAL1, NCAPG2, NCK2, NCOA1, NCOA3, NDRG3, NDST3, NEXMIF, NFATC1, NHSL2, NMBR, NME7, NME8, NMNAT3, NOS1AP, NR4A2, NR6A1, NRG2, NRK, NRP1, NRXN2, NT5C1B-RDH14, NTM, NWD1, OAT, OPHN1, OR1D2, OR5B12, OSER1, OSTM1, OTUD1, PACRG, PAK2, PAPPA2, PARD3B, PARP6, PARVB, PAX3, PAX5, PCDH9, PDE2A, PDE4D, PDLIM3, PER2, PHF2, PID1, PIK3C2G, PIK3C3, PIK3CB, PITPNB, PKD1L1, PKM, PKNOX1, PLA2G5, PLAGL2, PLCL1, PLD5, PLPP3, PLTP, PLXNA2, PNPLA4, POFUT3, POU6F2, PPP1R12A, PPP2R5A, PPP2R5C, PPP3CA, PPP3CB, PREX1, PRKCH, PRKDC, PRKG1, PRKN, PRR12, PRR14L, PRR5-ARHGAP8, PRRC1, PSMA5, PTCH1, PTDSS2, PTGS2, PTPDC1, PTPRT, PXDNL, R3HDM2, RABGAP1L, RAD17, RALYL, RAP1A, RASA3, RASEF, RB1, RBFOX1, RBL1, RBM27, RBM44, RBMS1, RELCH, RERE, RGL1, RGL2, RGMA, RHPN1, RND3, RNF150, RNF20, RNF215, RNF217, RNF220, RNF38, RNGTT, ROS1, RPL22, RPRD1B, RPTOR, RRAGC, RSRC1, RYBP, RYR2, SACK1C, SAFB, SAMD3, SAMD4A, SASH1, SBK1, SBSN, SCAPER, SCCPDH, SCFD2, SCMH1, SDE2, SEC16B, SEC61B, SEC63, SENP5, SET, SH3BGRL, SHANK1, SHROOM2, SHROOM3, SIPA1L2, SKIL, SLC12A7, SLC15A3, SLC17A6, SLC17A8, SLC25A12, SLC25A48, SLC4A10, SLC5A8, SLC66A2, SLCO3A1, SLIT2, SLITRK4, SLPI, SMAD2, SMAP2, SMARCA4, SMARCAL1, SMOC2, SMUG1, SMYD3, SNX29, SNX30, SNX9, SORCS2, SORT1, SOWAHB, SOX11, SPAG16, SPP2, SPRED2, SPRY1, SREBF2, SSBP2, SST, ST3GAL3, ST6GAL1, ST6GALNAC3, ST7L, STAM2, STARD13, STAT5A, STIL, STK4, STMN4, STYXL1, SUCNR1, SULF2, SVBP, SWAP70, SYT1, TAFA1, TAFA5, TAS2R39, TBC1D22A, TBC1D5, TBX15, TCF7L1, TENM2, TESMIN, THBS2, THSD4, THSD7A, TIAM2, TLR1, TM9SF4, TMC3, TMEFF2, TMEM18, TMEM182, TMEM221, TMEM267, TMEM38B, TMOD1, TOP3B, TP53, TP53AIP1, TPM3, TPO, TRIB2, TRIM21, TRIM24, TRPC3, TRPC4, TRPM8, TSEN34, TSHZ3, TSPO, TTC14, TTC28, TTLL5, UBAP1, UBE2I, UCK2, ULK1, UNC79, USP14, USP40, UTP3, UTRN, VEZF1, VGLL3, VIPR2, VPS41, VPS53, VRK2, VSTM5, WDR4, WDR47, WDSUB1, WNK3, WWOX, XPA, XPNPEP2, XYLB, ZBTB38, ZFAND6, ZFP3, ZFP69B, ZMPSTE24, ZMYM2, ZMYND8, ZNF146, ZNF217, ZNF296, ZNF407, ZNF418, ZNF518A, ZNF565, ZNF618, ZNF638, ZNF652, ZNF664, ZNF691, ZNF697, ZNF844, ZNRF3

Column: crc-22-0364-s13.xlsx-Supplementary_Table_S1-Supplementary_Table_S1_Genes_for_expression_signatures
Caption: 29, and hypoxia (30). The genes and probes for each signature are listed in **Supplementary Table S1**  Genes for expression signatures  Click here for additional data file
Genes (35): ACTL6A, ALDOA, ANGPTL4, ANLN, BNC1, CA9, CDC20, CDKN3, CENPA, COL4A6, DCBLD1, ELAVL1, ENO1, FOSL1, GNAI1, HILPDA, KCTD11, KIF2C, KRT17, LDHA, MAD2L1, MRGBP, MRPS17, NEK2, OIP5, P4HA1, PGAM1, PGK1, PLK1, SACK1B, SDC1, SLC16A1, SLC2A1, TPI1, VEGFA
